Gene lists read by software from the paper's tables and supplementary files (Rummagene). Names were converted to human gene symbols, whatever the organism studied; row order is not kept.

Genes (22): ALYREF, DCPS, DNMT1, DNMT3A, DNMT3B, EIF3B, EIF4A1, EIF4E3, EIF4G3, FTO, HNRNPA2B1, HNRNPC, IGF2BP1, IGF2BP2, IGF2BP3, LARP1, LRPPRC, LSM1, METTL1, METTL2A, METTL2B, METTL3
Column: main.nxml-Table_1-gene

Genes (23): METTL5, METTL8, NAT10, NCBP1, NCBP2, NSUN2, NSUN5, NSUN6, PRRC2A, PUS1, PUS7, RBM15, TET3, TRMT10A, TRMT6, TRMT61A, TRMT61B, TRUB1, TRUB2, WDR4, YTHDF1, ZCCHC4, ZNF217
Column: main.nxml-Table_1-gene_1

Genes (5): EIF3B, HNRNPC, IGF2BP1, IGF2BP3, METTL3
Column: main.nxml-Table_2-id

Paper: PMC11252981
